Paper: PMC9444834
Gene lists read by software from the paper's tables and supplementary files (Rummagene). Names were converted to human gene symbols, whatever the organism studied; row order is not kept.

Column: 10856_2022_6683_MOESM1_ESM.docx-0-Gene
Caption: Supplementary Information
Genes (5): BGLAP, GAPDH, IL10, IL18, MRC1
